Paper: PMC12323669
Source: Rummagene, which extracts columns of genes from supplementary tables. Genes are given as human symbols even where the study used another organism, and not in the table's order.

Column: spectrum.00767-25-s0001.docx-1-Table_S2_Top_10_differentially_expressed_genes_and_their_functional_annotations_in_WT-_and_ΔRv0066c-infected_groups_26
Genes (11): SIT1, ANGPTL6, CRYZL2P-SEC16B, MUC7, C4B, GPR75, DIO1, TGFBR3L, CAMK2N2, AURKC, TMEM178A
